Paper: PMC6895018
Gene lists read by software from the paper's tables and supplementary files (Rummagene). Names were converted to human gene symbols, whatever the organism studied; row order is not kept.

Column: fonc-09-01321.nxml--Biomarker
Caption: of the 120 associations in the included systematic reviews and meta-analyses are shown in **Table 1**  Characteristics of the 120 associations in the included systematic reviews and meta-analysesARID1ABIRC5PTENHIF-1αBmi-1CA 19-9CCR7CD44CD133CD3+ T lymphocytesCD4+ T lymphocytesCD8+ T lymphocytesFoxp3+ Treg lymphocytesDendritic cellsCD44v6CDH17Cdx2CEATissue VEGFCirculating VEGFTissue VEGF-DCLDN4c-MetCRPCTCsDKK1E-cadherinEGFRERCC1EZH2FAKFascin-1FGFR2FHITFITCFOXM1HER2HER4HOTAIRIFCCIGF-1RKi-67LGR5TAMsM2 TAMMAPFMET (HGFR)MMP14MMP2MMP9MUC1MUC5ACNLRNM23NME1OPNP53uPAuPARPAI-1p-AktPD-L1Platelet countPLRPRL-3pSTAT3S100A4Sirt1SK1SOX2SPARCSTAT3TSVEGFVEGF-AVEGF-DVEGF-CVEGFR-3ZEB1ZEB2β-catenin
Genes (41): ARID1A, BIRC5, CCR7, CD274, CD44, CDH17, CLDN4, CRP, DKK1, EGFR, ERBB2, ERBB4, ERCC1, EZH2, FGFR2, FHIT, FLT4, FOXM1, LGR5, MET, MMP14, MMP2, MMP9, MUC1, MUC5AC, NME1, PROM1, PTEN, PTK2, PTP4A3, S100A4, SERPINE1, SOX2, SPARC, SPP1, STAT3, TP53, VEGFA, VEGFD, ZEB1, ZEB2
